Paper: PMC4026228
Gene lists read by software from the paper's tables and supplementary files (Rummagene). Names were converted to human gene symbols, whatever the organism studied; row order is not kept.

Column: pone.0097426.s006.docx-1-DNA_Replication
Caption: with the housekeeping gene Gapdh (mouse or rat, primers noted in Table S1 in **File S1**)  Contains Tables S1–S3. Table S1. qPCR Primer List. Table S2. Gene set constituents. Table S3. RNA Sequencing Results.(DOCX)  Click here for additional data file
Genes (23): AHCTF1 AURKB B9D2 BIRC5 BUB1 BUB1B BUB3 CCNA1 CCNA2 CDC20 CDC45 CDC6 CDC7 CDCA8 CDK2 CDKN1A CDKN1B CDT1 CENPA CENPC CENPH KNL1 SPDL1

Column: pone.0097426.s006.docx-1-DNA_Replication_1
Genes (24): CENPC CENPH CENPI CENPK CENPL CENPM CENPN CENPO CENPP CENPQ CENPT CKAP5 CLASP1 CLIP1 DBF4 DNA2 DSN1 E2F1 E2F2 E2F3 ERCC6L FBXO5 FEN1 GINS1

Column: pone.0097426.s006.docx-1-Unnamed_2
Genes (22): GINS2 GINS4 GMNN GORASP1 INCENP ITGB3BP KIF18A KIF20A KIF23 KIF2A KIF2B KIF2C KNTC1 LIG1 MAD1L1 MAD2L1 MAPRE1 MCM10 MCM2 MCM3 MCM4 MCM5

Column: pone.0097426.s006.docx-1-Unnamed_3
Genes (24): CENPU MCM6 MCM7 MCM8 MIS12 NDC80 NDEL1 NSL1 NUDC NUF2 NUP107 NUP133 NUP37 NUP43 NUP85 ORC1 ORC2 ORC3 ORC4 ORC5 ORC6 PAFAH1B1 PCNA PLK1

Column: pone.0097426.s006.docx-1-Unnamed_4
Genes (24): PMF1 POLA1 POLA2 POLD1 POLD2 POLD3 POLD4 POLE POLE2 PPP1CC PPP2CA PPP2CB PPP2R1A PPP2R1B PPP2R5A PPP2R5B PPP2R5C PPP2R5D PPP2R5E PRIM1 PRIM2 PSMA1 PSMA2 PSMA3

Column: pone.0097426.s006.docx-1-Unnamed_5
Genes (24): PSMA4 PSMA5 PSMA6 PSMA7 PSMA8 PSMB1 PSMB10 PSMB2 PSMB3 PSMB4 PSMB5 PSMB6 PSMB7 PSMB8 PSMB9 PSMC1 PSMC2 PSMC3 PSMC4 PSMC5 PSMC6 PSMD1 PSMD10 PSMD11

Column: pone.0097426.s006.docx-1-Unnamed_6
Genes (24): PSMD12 PSMD13 PSMD14 PSMD2 PSMD3 PSMD4 PSMD5 PSMD6 PSMD7 PSMD8 PSMD9 PSME1 PSME2 PSME4 PSMF1 RAD21 RANBP2 RANGAP1 RB1 RCC2 RFC2 RFC3 RFC4 RFC5

Column: pone.0097426.s006.docx-1-Unnamed_7
Genes (24): RPA1 RPA2 RPA3 RPA4 RPS27 RPS27A SEC13 SEH1L SGO1 SGO2 SKA1 SKA2 SMC1A SMC3 SPC24 SPC25 STAG1 STAG2 TAOK1 UBA52 XPO1 ZW10 ZWILCH ZWINT

Column: pone.0097426.s006.docx-2-AP-1_Acitvation
Genes (10): ATF2 FOS JUN MAPK1 MAPK10 MAPK11 MAPK14 MAPK3 MAPK8 MAPK9

Column: pone.0097426.s006.docx-2-Hippo_Pathway
Genes (20): AMOT AMOTL1 AMOTL2 CASP3 DVL2 LATS1 LATS2 MOB1A MOB1B NPHP4 SAV1 STK3 STK4 TJP1 TJP2 WWC1 WWTR1 YAP1 YWHAB YWHAE

Column: pone.0097426.s006.docx-2-Bile_Acid_Synthesis
Genes (19): ABCB11 ACOT8 ACOX2 AKR1C4 AKR1D1 AMACR BAAT CH25H CYP27A1 CYP39A1 CYP46A1 CYP7A1 CYP7B1 CYP8B1 HSD17B4 HSD3B7 SCP2 SLC27A2 SLC27A5
